Paper: PMC11237055
Source: Rummagene, which extracts columns of genes from supplementary tables. Genes are given as human symbols even where the study used another organism, and not in the table's order.

Column: 41598_2024_66574_MOESM1_ESM.pdf-2-CARD11
Genes (38): CARD8, CASS4, CAV1, CCDC17, CCDC3, CCDC50, CCDC69, CCDC85C, CCL22, CCL3, CCL4, CCR1, CCR2, CCR4, CD109, CD180, CD2, CD226, CD248, CD28, CD300A, CD300C, CD34, CD37, CD38, CD3E, CD3G, CD4, CD48, CD5, CD53, CD6, CD69, CD79A, CD80, CD81, CD83, CD84

Column: 41598_2024_66574_MOESM1_ESM.pdf-2-C15orf48
Genes (37): BMERB1, C16orf54, C1R, C1S, C1orf115, C1orf162, C1orf198, C2CD2, C3, C3AR1, C5AR1, C5orf52, CA5B, CA7, CACHD1, CACNA2D1, CACNB1, CADM1, CALCRL, CALD1, CARD8, CAV1, CBL, CCDC3, CCDC50, CCDC69, CCDC80, CCDC88B, CCL3, CCL4, CCR1, CCR2, CCR4, CCR7, FSD1L, KIZ, MICOS13
